Paper: PMC5214696
Source: Rummagene, which extracts columns of genes from supplementary tables. Genes are given as human symbols even where the study used another organism, and not in the table's order.

Column: koni-05-12-1238539.nxml--1; koni-05-12-1238539.nxml--Protein
Caption: bind to the patient’s HLA allotypes, including four peptides with very high-predicted binding affinity (**Table 2**)  Personalized neo-epitope vaccine peptides and predicted HLA bindingEGFRSTK11NAV3EPHB1PTCH2
Genes (5): EGFR, EPHB1, NAV3, PTCH2, STK11
